Source: Rummagene, which extracts columns of genes from supplementary tables. Genes are given as human symbols even where the study used another organism, and not in the table's order.

Genes (11): APP, ATP1A1, ENPP2, HYOU1, IGF2R, ITGB1, LRP1, LRP6, SLC3A2, SORT1, TFRC
Column: KCBT_23_2003656.nxml--Gene_symbol
Caption: receptor or co-receptor activity, delineating their importance for EV internalization via exogenous protein binding (**Table 1**)  Membrane proteins involved in EV internalization and intercellular signaling processesSORT1LRP1LRP6IGF2RATP1A1HYOU1APPITGB1ENPP2SLC3A2TFRC

Paper: PMC8812761
